Source: Rummagene, which extracts columns of genes from supplementary tables. Genes are given as human symbols even where the study used another organism, and not in the table's order.

Genes (26): ABCC1, CFTR, FOLR1, LRP6, OCA2, OSCP1, SLC12A7, SLC15A2, SLC16A1, SLC16A9, SLC22A4, SLC25A17, SLC25A53, SLC26A3, SLC2A10, SLC2A12, SLC30A5, SLC35A2, SLC35A3, SLC35D1, SLC38A6, SLC40A1, SLC44A1, SLC46A1, TUSC3, ZFYVE16
Column: mmc4.xlsx-Transport_related-Common_in_Mouse_Human
Caption: and hippo pathways, cell division, and transcription (Figure 1E and Tables S1, S2, and **S3**)  Table S3. Analyses and Lists of Genes Commonly Expressed in the Human and Mouse EZ, Related To Figure 1

Genes (30): ABCA13, ABCA5, ABCC9, AP1S2, ATP11B, ATP2B1, CCT6B, COG2, CPNE3, CUBN, ELL3, FABP7, ITPR1, NUP107, NUP153, NUP160, NXF1, RASSF9, RBP1, SLC16A5, SLC25A17, SLC26A7, SLC28A3, SLC36A4, SLC47A2, SLC51B, SLC6A16, SLC7A11, SORBS2, WFS1
Column: mmc4.xlsx-Transport_related-Human_only
Caption: and hippo pathways, cell division, and transcription (Figure 1E and Tables S1, S2, and **S3**)  Table S3. Analyses and Lists of Genes Commonly Expressed in the Human and Mouse EZ, Related To Figure 1

Genes (175): ABCA1, ABCA2, ABCA3, ABCB10, ABCB6, ABCC3, ABCC5, ABCD1, ABCD3, ABCG8, ANO1, AP1B1, AP1G1, AP1G2, AP2A2, AP4B1, AP4S1, APOB, APOE, AQP1, AQP3, AQP4, AQP6, ATP13A1, ATP2A2, ATP2A3, ATP2C1, ATP6V0A2, ATP6V0B, ATP6V0E1, ATP7A, ATP7B, AZIN2, CHP1, CLVS2, COG3, CTNS, DISP1, FECH, FOLR2, GJA1, GM2A, IGF2R, LRP2, M6PR, MAGT1, MLC1, MMGT1, MTTP, NIPA2, NIPAL2, NIPAL3, OSBPL5, PDPN, PGAP2, PKD2L1, PLEKHA8, RAMP1, RAP1A, RHAG, RHBG, RHD, RUFY1, S100A6, SCP2, SEC14L4, SEC62, SEC63, SERINC2, SERINC3, SERINC5, SFXN1, SIDT2, SLC11A1, SLC11A2, SLC12A4, SLC13A4, SLC14A1, SLC14A2, SLC15A4, SLC16A10, SLC16A12, SLC16A13, SLC16A2, SLC16A6, SLC16A8, SLC19A1, SLC1A5, SLC22A2, SLC22A23, SLC22A5, SLC25A38, SLC26A2, SLC26A3, SLC26A4, SLC27A1, SLC2A1, SLC2A9, SLC30A1, SLC30A4, SLC30A6, SLC30A7, SLC30A9, SLC31A1, SLC31A2, SLC34A2, SLC35A1, SLC35A5, SLC35B2, SLC35B4, SLC35E3, SLC37A1, SLC37A3, SLC38A1, SLC38A10, SLC38A5, SLC38A9, SLC39A1, SLC39A10, SLC39A12, SLC39A14, SLC39A3, SLC39A6, SLC39A9, SLC3A2, SLC41A1, SLC41A2, SLC43A2, SLC46A1, SLC48A1, SLC4A1, SLC4A2, SLC4A4, SLC4A7, SLC4A8, SLC51A, SLC52A2, SLC52A3, SLC6A19, SLC6A4, SLC6A6, SLC6A8, SLC6A9, SLC71A1, SLC71A2, SLC75A1, SLC7A13, SLC7A2, SLC7A6, SLC7A7, SLCO2B1, SLCO3A1, SPNS1, SPNS3, STEAP2, SYP, SYPL1, SYPL2, TAP2, TCIRG1, TCTN2, TFRC, TMEM184B, TNPO1, TNPO3, TPR, TRIAP1, USO1, VLDLR, VPS35, XPO1, XPO6, ZDHHC13, ZDHHC17, ZP3
Column: mmc4.xlsx-Transport_related-Mouse_only
Caption: and hippo pathways, cell division, and transcription (Figure 1E and Tables S1, S2, and **S3**)  Table S3. Analyses and Lists of Genes Commonly Expressed in the Human and Mouse EZ, Related To Figure 1

Genes (1851): AASS, ABCA13, ABCA5, ABCC1, ABHD17C, ABI3BP, ABRAXAS1, ACACB, ACKR4, ACOT8, ACSS3, ACTL6A, ACTMAP, ACTR3C, ACVR2A, ACYP1, ADAM17, ADAMTS6, ADD2, ADGB, ADGRL2, ADGRV1, ADK, ADNP, ADRA1A, AEBP2, AFDN, AFF3, AGBL2, AGBL3, AGO2, AGPAT5, AGR3, AGT, AHCTF1, AHI1, AIM2, AJUBA, AK1, AK7, AK9, AKAP13, AKAP14, AKAP9, AKNA, AKR7A2, AKT3, ALDH7A1, ALG10B, ALG13, ALMS1, AMDHD1, AMMECR1, AMT, ANAPC16, ANKEF1, ANKFN1, ANKRA2, ANKRD28, ANKRD37, ANKRD45, ANKRD54, ANKRD6, ANKS1A, ANTXR1, ANTXR2, ANXA1, ANXA4, AOX1, AP1S2, APCDD1, APH1B, ARGLU1, ARHGAP18, ARHGAP21, ARHGAP5, ARHGAP6, ARHGEF26, ARHGEF28, ARID1B, ARID2, ARL13B, ARL4A, ARL6IP6, ARMC2, ARMC3, ARMC9, ARX, ASF1A, ASTN2, ASXL1, ASXL2, ASXL3, ATF1, ATF7IP, ATG9B, ATL2, ATP10D, ATP4B, ATXN1, ATXN7L1, ATXN7L3B, AXDND1, AXIN2, B3GAT2, B3GLCT, B3GNT5, B4GALT4, B9D1, BACH2, BAIAP3, BAZ1A, BBIP1, BBOF1, BBOX1, BBS1, BBS10, BBS12, BBS2, BBS4, BBS5, BBS9, BBX, BCAR3, BCCIP, BCHE, BCL10, BCL11A, BCL2, BCL2L11, BCLAF1, BCO2, BCOR, BEST4, BICC1, BICRAL, BLOC1S4, BMP6, BMP7, BMPR1B, BNC2, BPTF, BRD1, BRD3OS, BTAF1, BTBD7, BTC, BTD, BUD13, C11orf16, C11orf58, C11orf71, C11orf87, C11orf97, C12orf75, C16orf46, C1GALT1C1L, C1orf226, C1orf87, C22orf15, C22orf23, C2CD3, C2orf68, C2orf81, C5, C6orf118, C6orf52, C7orf57, C8orf34, C8orf48, C9orf72, CA3, CAB39L, CABCOCO1, CACHD1, CACNB4, CADM1, CADPS2, CAPN7, CAPS, CAPS2, CAPSL, CASP7, CAT, CATSPERD, CBY1, CC2D2A, CCAR2, CCDC110, CCDC117, CCDC121, CCDC136, CCDC138, CCDC141, CCDC146, CCDC148, CCDC157, CCDC17, CCDC170, CCDC171, CCDC177, CCDC181, CCDC186, CCDC191, CCDC30, CCDC33, CCDC34, CCDC40, CCDC60, CCDC66, CCDC69, CCDC78, CCDC81, CCDC85C, CCDC88C, CCDC89, CCDC93, CCHCR1, CCN1, CCN2, CCNA1, CCT6B, CD109, CD24, CD36, CD47, CD99, CDC14A, CDH1, CDHR3, CDK12, CDK13, CDK5RAP2, CDK6, CDK7, CDKL2, CDKL3, CDKN2AIP, CDS1, CDYL, CECR2, CELF1, CELSR1, CENATAC, CENPF, CEP112, CEP120, CEP126, CEP162, CEP164, CEP19, CEP192, CEP290, CEP41, CEP43, CEP44, CEP57, CEP76, CEP83, CEP95, CEP97, CETN2, CETN3, CFAP100, CFAP107, CFAP119, CFAP126, CFAP157, CFAP161, CFAP184, CFAP206, CFAP20DC, CFAP210, CFAP221, CFAP251, CFAP263, CFAP276, CFAP298, CFAP299, CFAP300, CFAP418, CFAP43, CFAP44, CFAP45, CFAP46, CFAP47, CFAP52, CFAP53, CFAP54, CFAP58, CFAP69, CFAP70, CFAP74, CFAP90, CFAP91, CFAP95, CFAP96, CFAP97, CFLAR, CFTR, CHD2, CHD6, CHEK1, CHEK2, CHIC2, CHL1, CHORDC1, CHRDL1, CHST15, CHST9, CHURC1, CIB1, CIBAR1, CILP, CIMAP1B, CIMAP3, CIMIP1, CIMIP2A, CIPC, CIRSR, CIT, CITED2, CKS1B, CLBA1, CLGN, CLHC1, CLIC6, CLK1, CLK4, CLN5, CLPX, CLXN, CMSS1, CMTM4, CNNM3, CNOT1, CNOT6L, CNTN3, CNTRL, COBL, COG2, COL16A1, COL1A2, COL21A1, COL22A1, COL28A1, COL4A6, COL5A1, COL5A2, COL5A3, COL6A1, COLEC12, COLQ, COQ10A, COQ4, COQ7, CORO2B, CP, CPLANE1, CPNE2, CPNE4, CPVL, CRB1, CREB3L4, CREBBP, CREBL2, CREBRF, CREBZF, CRIP1, CRIPT, CRLF1, CRY1, CRYZ, CSAD, CSGALNACT1, CSMD3, CSNK1G1, CSPP1, CSRNP3, CSRP2, CSTF3, CTBP2, CTBS, CTDSPL2, CTNNB1, CTTNBP2, CUBN, CWC22, CXCL12, CXCL5, CXCR4, CXXC4, CYB561, CYB5D1, CYB5R1, CYP2U1, CYP39A1, CYS1, DALRD3, DAPK1, DAW1, DCAF10, DCAF16, DCAF5, DCBLD2, DCDC2, DCK, DCLRE1B, DCP1B, DCT, DDIT4L, DDX17, DDX20, DDX3Y, DEK, DENND1A, DENND2A, DENND2B, DENND4C, DEUP1, DHFR2, DHRS1, DHX40, DIAPH3, DIDO1, DIPK2A, DIRAS3, DLEC1, DLL1, DMD, DNAAF1, DNAAF10, DNAAF11, DNAAF2, DNAAF3, DNAAF4, DNAAF5, DNAAF6, DNAH1, DNAH10, DNAH11, DNAH12, DNAH2, DNAH5, DNAH6, DNAH7, DNAH9, DNAI1, DNAI2, DNAI3, DNAI4, DNAI7, DNAJC10, DNAJC25, DNAL1, DNALI1, DNPH1, DNTTIP1, DOCK7, DPAGT1, DPCD, DPF2, DPP10, DPP7, DPY19L2, DRC1, DRC10, DRC11, DRC12, DRC2, DRC3, DRC7, DRC8, DRC9, DSG2, DSP, DTHD1, DTWD1, DTX3, DUS4L, DUSP18, DUT, DYDC2, DYNC2H1, DYNC2I1, DYNC2LI1, DYNLRB2, DYNLT1, DYNLT2B, DYNLT5, DYRK2, DZANK1, DZIP1, DZIP1L, DZIP3, E2F5, E2F7, EAPP, ECHDC2, ECM2, ECRG4, EEF1AKMT1, EFCAB11, EFCAB12, EFCAB6, EFCAB7, EFEMP1, EFHB, EFHC1, EFHC2, EFNA5, EFNB3, EHF, EID2B, EID3, EIF4E3, ELAC1, ELF3, ELL3, ELMOD2, ELOF1, EML1, EML6, EMP2, EMSY, ENKD1, ENKUR, ENOSF1, ENPEP, ENTPD7, EP300, EPB41L4A, EPC1, EPC2, EPCIP, EPHX2, EPPK1, ERAP1, ERBB2, ERBB4, ERCC1, ERCC4, ERGIC3, ERI1, ERICH3, ERLIN2, ETAA1, EVA1C, EVI5, EXOC3, EXOC5, EXPH5, EXT1, EYA1, EYA3, EYA4, EZR, F11R, F2RL1, FABP6, FABP7, FAIM, FAM111A, FAM117A, FAM135A, FAM13A, FAM161A, FAM174A, FAM181B, FAM184A, FAM216B, FAM219B, FAM76A, FAM76B, FAM81B, FANCF, FANK1, FARS2, FAS, FAT1, FAT3, FBF1, FBLN5, FBN1, FBN2, FBXL13, FBXL14, FBXL17, FBXL2, FBXL7, FBXO15, FBXO22, FBXO3, FBXO32, FBXO46, FBXO9, FBXW2, FBXW9, FCF1, FGFR1, FHIP1A, FHL1, FHOD3, FILIP1, FJX1, FLACC1, FLNB, FLNC, FLRT3, FMO3, FNDC1, FOLR1, FOXA1, FOXJ1, FOXO6, FOXP2, FREM1, FRMD3, FRMD6, FRY, FRZB, FSD1L, FSTL1, FUBP1, FZD1, FZD3, FZD6, FZD7, GABPA, GABPB2, GABRG1, GALC, GALNS, GALNT3, GAS1, GAS2L1, GBP5, GEMIN8, GET1, GID8, GKAP1, GLB1L, GLI3, GLIS3, GLT8D1, GMPR, GNG12, GNG4, GOLGA2, GOLPH3L, GON7, GOPC, GOT1L1, GPATCH2, GPATCH2L, GPBP1, GPC4, GPLD1, GPR135, GPR180, GPR39, GRAMD2A, GRAMD2B, GRAMD4, GRIK1, GRIN2A, GRTP1, GSAP, GSE1, GSTO2, GTF2H3, GTF3C4, GTPBP1, GULP1, GXYLT2, GYG2, HACL1, HAGHL, HAS2, HAUS5, HDGF, HDLBP, HEATR5A, HECW2, HEPH, HERC5, HERPUD2, HES1, HEY2, HFM1, HGF, HIBCH, HIC2, HIPK1, HKDC1, HMG20B, HMGB2, HMGN3, HNF4G, HNMT, HNRNPA2B1, HNRNPD, HNRNPF, HNRNPU, HNRNPUL1, HOATZ, HOGA1, HOOK1, HOXA1, HOXA2, HOXA3, HOXB3, HOXB6, HP, HPS4, HRK, HS3ST3A1, HSBP1, HSCB, HSD17B8, HSPA1L, HSPA2, HSPBAP1, HYDIN, ICA1L, ICE2, ID4, IFNLR1, IFT122, IFT172, IFT20, IFT22, IFT25, IFT27, IFT38, IFT43, IFT46, IFT52, IFT54, IFT56, IFT57, IFT70A, IFT74, IFT80, IFT81, IFT88, IFTAP, IGF1R, IGF2BP2, IGF2BP3, IGFBP5, IGSF9B, IK, IKBKB, IKZF2, IKZF4, IL13RA2, IL20RA, IL27RA, IL5RA, ILF3, ING1, INHBA, INO80C, INO80D, INPP5D, INTS2, INTS6L, INTS8, INTU, INVS, IP6K2, IQCE, IQCH, IQCK, IQGAP2, IQUB, IRAK1BP1, IRF2, IRF2BP2, IRF6, IRS1, IRX1, IRX3, ITGB5, ITGB8, ITPKB, ITPR1, ITSN1, JADE1, JAKMIP2, JAM2, JCAD, JHY, KANSL1L, KAT6A, KATNA1, KATNAL1, KATNAL2, KATNB1, KATNIP, KBTBD4, KBTBD7, KCNA5, KCNJ13, KCNJ16, KCNJ4, KCNMA1, KCNMB2, KCNN2, KCNT2, KCTD1, KCTD16, KCTD18, KDELR3, KDM1B, KDM3A, KDM3B, KDM5B, KDM5C, KIAA0232, KIAA0319, KIAA1671, KIAA1958, KIF15, KIF4A, KIF6, KIF9, KITLG, KLF5, KLHDC8A, KLHDC9, KLHL13, KLHL26, KLHL29, KLHL34, KLHL41, KLHL7, KLKB1, KMT2A, KMT2E, KMT5B, KRIT1, KY, LAMA1, LATS1, LAYN, LCA5, LCA5L, LCLAT1, LDLRAD4, LEAP2, LEF1, LEKR1, LGR6, LHX8, LIAT1, LIPT1, LIX1, LIX1L, LMCD1, LMLN, LMO2, LMO3, LOX, LPAR4, LRATD2, LRBA, LRCH1, LRCH3, LRGUK, LRIG3, LRP1B, LRP2BP, LRP6, LRRC1, LRRC10B, LRRC18, LRRC2, LRRC23, LRRC27, LRRC34, LRRC36, LRRC37A2, LRRC37A3, LRRC43, LRRC46, LRRC7, LRRC71, LRRC8B, LRRFIP2, LRRIQ3, LRRK2, LRRN1, LRTOMT, LSM14A, LSM5, LTBP1, LTBP3, LUC7L3, LYPD1, LYPD6, LYSMD3, LZTFL1, MAD2L1, MAGI1, MAGI2, MAGOH, MAK, MAL2, MAMDC2, MAML2, MAML3, MAN1A1, MANSC1, MAP3K19, MAP3K20, MAP6, MAP7D3, MAP9, MARCHF10, MARCHF6, MARVELD2, MAST4, MAT2A, MATCAP2, MBD6, MBP, MBTD1, MCAM, MDC1, MDFIC, MDH1B, MDM2, MED1, MED13L, MED14, MED17, MED25, MED28, MED30, MED31, MEGF10, MEIG1, MEIS2, METTL14, METTL15, METTL16, METTL25, METTL3, MFHAS1, MGARP, MIB2, MICAL3, MID1, MIMS2, MIPEP, MKX, MLF1, MLIP, MLLT1, MLXIP, MMRN1, MN1, MNS1, MOB1B, MOK, MORN2, MORN3, MORN5, MOSPD1, MPDZ, MPHOSPH9, MPL, MPLKIP, MRAP, MRC2, MRE11, MRI1, MRNIP, MRPL39, MRPS25, MRPS33, MSI2, MST1, MSX1, MTA1, MTA3, MTARC2, MTF1, MTM1, MTMR12, MUC20, MYB, MYCBPAP, MYEF2, MYH10, MYLIP, MYLK3, MYO10, MYO15B, MYO1B, MYO5C, MYORG, MZF1, N4BP2, NAA35, NAA40, NAALAD2, NADK2, NAF1, NAT14, NAV2, NAXE, NCALD, NCOA3, NDFIP2, NDNF, NEBL, NEDD1, NEDD4L, NEK1, NEK11, NEK2, NEK4, NEK5, NELFA, NELFE, NELL2, NEURL1B, NFATC1, NFATC2, NFIA, NFIB, NFIX, NFXL1, NFYB, NHLRC2, NHS, NHSL1, NID2, NIM1K, NIN, NINL, NIPBL, NKD1, NKTR, NLGN1, NME5, NME7, NNAT, NOTCH1, NPAT, NPHP3, NPHP4, NPNT, NPR2, NR1D2, NR2C1, NR2C2, NR2F1, NR2F2, NR4A3, NRBP2, NRF1, NRK, NSMCE4A, NSMF, NSUN6, NSUN7, NTN1, NTN4, NTRK2, NTS, NUB1, NUBPL, NUDC, NUDT12, NUMA1, NUP107, NUP153, NUP160, NUP37, NUP62CL, NXN, NXT2, OARD1, OBSL1, OCA2, OCEL1, OCLN, ODAD1, ODAD2, ODAD3, ODAD4, ODF2, ODF2L, OFD1, OGT, OLFML2A, OMA1, OR2H1, ORAI3, OSBPL3, OSCP1, OTUD1, OXTR, P2RY1, P3H2, P4HA2, PABIR3, PACRG, PACRGL, PAF1, PAGR1, PALMD, PAMR1, PAN3, PAPOLA, PARD3, PARD3B, PARD6B, PARD6G, PARP8, PASK, PATZ1, PAWR, PAX6, PAXBP1, PBX1, PCBD2, PCDH10, PCGF2, PCGF5, PCM1, PCMTD2, PCNX4, PDCD2, PDCD4, PDCD6, PDCD7, PDE3A, PDE7A, PDGFC, PDIA4, PDIA5, PDLIM1, PDLIM3, PDSS2, PELI2, PER2, PERP, PEX11A, PEX6, PGR, PHACTR1, PHC1, PHF21A, PHF3, PHGDH, PHIP, PHLDB2, PHTF1, PIAS1, PIBF1, PIERCE1, PIERCE2, PIGL, PIGV, PIH1D2, PIWIL4, PKD2, PKIG, PLA2G4A, PLCE1, PLCH1, PLEKHA2, PLEKHA7, PLEKHF2, PLOD2, PLPP5, PLTP, PLXDC2, PLXNB2, PLXNC1, PM20D2, PNISR, PNN, POFUT2, POGLUT3, POLD3, POLI, PON3, POSTN, POT1, POU2AF3, POU2F1, POU3F2, PPARGC1A, PPIC, PPIL4, PPIL6, PPL, PPM1J, PPOX, PPP1R10, PPP1R16A, PPP1R17, PPP1R26, PPP1R36, PPP4R1, PPP4R2, PPP4R3A, PPP4R3B, PRDM5, PRICKLE2, PRIMPOL, PRKD2, PRKG1, PRKRA, PRKX, PROK2, PROM1, PROS1, PRP4K, PRPF38A, PRR29, PRRT2, PRTFDC1, PRUNE1, PSENEN, PSIP1, PSMC3IP, PSPH, PSRC1, PTAR1, PTBP1, PTGDR, PTGER2, PTGR2, PTPN14, PTPN21, PTPN3, PTPRF, PTPRG, PUM2, PURB, PURG, PUS7L, PWWP2A, PXYLP1, QKI, QNG1, QSER1, RAB11FIP1, RAB28, RAB36, RAD9A, RADIL, RADX, RALGPS2, RARRES2, RASAL2, RASEF, RASSF10, RASSF9, RAVER2, RBBP4, RBBP6, RBKS, RBL2, RBM15, RBM24, RBM4, RBM43, RBM4B, RBM5, RBM6, RBM7, RBP1, RCAN3, RCBTB2, REM2, REPIN1, RERG, REST, REV1, REV3L, RFC5, RFTN1, RFTN2, RFX2, RFX3, RFX4, RFXAP, RGL2, RGS22, RGS5, RHOBTB1, RHPN2, RIBC1, RIBC2, RIIAD1, RILPL2, RIMKLB, RIOX2, RIPK4, RIPOR3, RIT1, RLN2, RMND5A, RNASE4, RNF149, RNF169, RNF180, RNF182, RNF32, RNF38, RNF43, ROBO1, ROPN1L, ROR2, RORA, RP2, RPAP3, RPE65, RPGR, RPGRIP1L, RPP38, RPRD2, RPS29, RPS6KA5, RPS6KA6, RRAGD, RRAS2, RREB1, RSAD2, RSBN1, RSBN1L, RSPH1, RSPH14, RSPH3, RSPH4A, RSPH9, RSPRY1, RSRP1, RUFY3, RUNDC1, RUNX1, RUVBL1, RUVBL2, RWDD4, RYK, S1PR3, SALL1, SALL2, SALL3, SAMTOR, SAP30, SAP30BP, SATB1, SAV1, SAXO2, SAXO4, SAXO6, SCLT1, SCN1A, SCN9A, SCRN2, SCUBE2, SDC2, SDHAF3, SDK1, SDK2, SEMA3A, SENP6, SENP7, SERBP1, SERPING1, SERPINI2, SERTAD4, SETBP1, SETD1B, SETD2, SETD4, SETD6, SETDB1, SF1, SF3A1, SF3B4, SFPQ, SFRP4, SGMS2, SH3PXD2B, SHANK2, SHPRH, SHROOM3, SIN3A, SINHCAF, SIPA1L1, SIRAL2, SIX3, SKAP2, SKIDA1, SKP2, SLAIN2, SLC12A7, SLC15A2, SLC16A5, SLC16A9, SLC18B1, SLC22A4, SLC25A14, SLC25A17, SLC25A53, SLC26A3, SLC26A7, SLC27A6, SLC28A3, SLC2A12, SLC30A5, SLC35A2, SLC35D1, SLC35E2B, SLC36A4, SLC38A6, SLC40A1, SLC41A1, SLC44A1, SLC44A5, SLC46A1, SLC47A2, SLC51B, SLC6A16, SLC7A11, SLC9C2, SLF1, SLIT2, SMAD2, SMAD5, SMARCA5, SMC1A, SMC3, SMC6, SMG7, SMIM19, SMKR1, SMOC1, SMPDL3A, SNAPC1, SNCAIP, SNRNP200, SNTB1, SNTN, SOCS2, SORBS1, SORBS2, SOWAHA, SOX1, SOX11, SOX2, SOX3, SOX4, SOX5, SOX6, SOX9, SP100, SP4, SP8, SPA17, SPACA9, SPAG1, SPAG16, SPAG17, SPAG6, SPAG8, SPATA17, SPATA18, SPATA33, SPATA4, SPATA6, SPATA6L, SPATA7, SPATS1, SPATS2L, SPDL1, SPDYE1, SPEF1, SPEF2, SPEN, SPICE1, SPIN4, SPMIP6, SPPL2A, SPTAN1, SREK1, SREK1IP1, SRGAP3, SRI, SRSF1, SRSF5, SRSF7, SS18, SSBP2, SSBP3, SSBP4, SSPN, SSRP1, ST3GAL6, ST6GALNAC2, ST8SIA1, ST8SIA2, ST8SIA4, STAG2, STAMBPL1, STK11IP, STK26, STK33, STK35, STOML3, STON2, STOX1, STPG1, STRBP, STX17, STXBP4, STYXL1, SULF1, SULT1C4, SUN1, SUPT7L, SVIL, SYNC, SYNE1, SYNE2, SYNPO2, SYT16, SYT17, TACC2, TADA1, TAF1, TAF1A, TAF1B, TAF1C, TASOR, TASP1, TBC1D32, TBC1D4, TBL1X, TBL1XR1, TC2N, TCEA3, TCF7L1, TCF7L2, TCTN1, TCTN3, TDRD3, TDRP, TEAD1, TEKT1, TEKT3, TENM3, TENT4B, TENT5C, TET2, TEX26, TEX9, TFPI, TGFBR3, TGIF1, THADA, THAP2, THAP6, THNSL2, THOC2, THRB, TIA1, TIAM1, TIAM2, TIGD1, TIGD7, TLCD1, TMED4, TMEFF2, TMEM106C, TMEM107, TMEM108, TMEM120B, TMEM123, TMEM138, TMEM158, TMEM163, TMEM17, TMEM187, TMEM200C, TMEM209, TMEM216, TMEM218, TMEM231, TMEM232, TMEM237, TMEM243, TMEM248, TMEM254, TMEM35B, TMEM47, TMEM63A, TMEM64, TMEM67, TMEM68, TMEM74, TMEM80, TMF1, TNFRSF10B, TNFRSF11B, TNFRSF19, TNFSF4, TNRC18, TNRC6A, TNRC6B, TOB1, TOB2, TOGARAM1, TOGARAM2, TOM1L1, TOP2B, TOX2, TP53AIP1, TP53INP1, TPBG, TPM1, TPPP3, TPST2, TRA2A, TRAF5, TRAK1, TRDMT1, TRDN, TRIL, TRIM13, TRIM29, TRIM37, TRIM4, TRIM45, TRIM56, TRIP11, TRIP13, TRIP6, TRIT1, TRMT10A, TRMT5, TRMT9B, TRPC5OS, TRPC6, TRPS1, TRRAP, TSGA10, TSHZ3, TSLIG3B, TSNAXIP1, TSPAN2, TSPAN6, TSPOAP1, TSTD1, TTC12, TTC14, TTC17, TTC21A, TTC23L, TTC28, TTC29, TTC32, TTC5, TTC6, TTC8, TTF1, TTLL1, TTLL5, TTLL9, TTN, TUBA4B, TUBD1, TUSC3, TUT4, TVP23B, TXLNB, TXLNG, TXNIP, TYW2, UBA5, UBE3D, UBL3, UBN2, UBR5, UBXN10, UBXN7, UFC1, UGT2B4, ULK4, UNC119B, UNC50, URB1, USF3, USP2, USP21, USP34, USP40, USP43, USP51, USP53, UTP25, UTY, UVSSA, VANGL1, VANGL2, VCAN, VEPH1, VEZF1, VGLL4, VIM, VPS53, VSIG10, VWA3B, WARS2, WDR13, WDR17, WDR19, WDR27, WDR35, WDR37, WDR38, WDR49, WDR54, WDR73, WDR86, WDR90, WDR93, WDSUB1, WEE1, WFDC3, WFS1, WIPF3, WLS, WNT16, WRAP53, WSB1, WT1, WWC1, WWC2, WWOX, XKR4, XPC, XPNPEP3, XPR1, YAE1, YAP1, YEATS4, YLPM1, ZBBX, ZBED8, ZBTB10, ZBTB18, ZBTB20, ZBTB26, ZBTB7C, ZC2HC1C, ZC3H12B, ZC3H12C, ZC3H12D, ZC3H14, ZC3H6, ZC3HAV1, ZC3HAV1L, ZCCHC14, ZCCHC18, ZCCHC9, ZDHHC14, ZDHHC2, ZDHHC23, ZFHX4, ZFP41, ZFP62, ZFP64, ZFPM2, ZFR, ZFX, ZFYVE16, ZHX2, ZIC2, ZKSCAN7, ZKSCAN8, ZMAT1, ZMYM3, ZMYND10, ZMYND12, ZNF117, ZNF12, ZNF148, ZNF17, ZNF175, ZNF184, ZNF207, ZNF214, ZNF217, ZNF23, ZNF230, ZNF236, ZNF254, ZNF260, ZNF264, ZNF273, ZNF280C, ZNF292, ZNF3, ZNF302, ZNF395, ZNF396, ZNF398, ZNF404, ZNF432, ZNF44, ZNF462, ZNF471, ZNF487, ZNF500, ZNF514, ZNF516, ZNF548, ZNF561, ZNF587B, ZNF594, ZNF599, ZNF606, ZNF627, ZNF658, ZNF671, ZNF70, ZNF709, ZNF711, ZNF75D, ZNF764, ZNF770, ZNF776, ZNF827, ZNF846, ZNF862, ZNF875, ZNRF3, ZRANB2, ZSCAN18, ZXDC
Column: mmc3.xlsx-Hum_EZ_Genes_fold_change_2-Gene_Symbol
Caption: formation, smoothened and hippo pathways, cell division, and transcription (Figure 1E and Tables S1, **S2**)  Table S2. RNA Profiling Results for the Human Spinal Cord EZ (Gene List + Analyses), Related to Figure 1

Genes (278): ACTL6A, AEBP2, AHCTF1, AJUBA, AKNA, ANKRA2, ARID1A, ARID1B, ARX, ASXL1, ASXL2, ATF1, ATF7IP, BACH2, BCL10, BCL11A, BCOR, BPTF, BRCA1, BTAF1, CARF, CDK5RAP2, CDK7, CDK9, CDYL, CENPF, CHD6, CIRSR, CITED2, CREB3L4, CREB5, CREBBP, CREBL2, CREBRF, CRY1, CSRNP3, CTBP2, CTNNB1, DDX17, DDX20, DNTTIP1, E2F5, E2F7, EHF, ELF2, ELF3, EP300, ERBB4, ERCC1, ERCC4, EWSR1, FOXA1, FOXJ1, FOXO6, FOXP2, FUBP1, GABPA, GABPB2, GLI3, GLIS3, GPBP1, GTF2H3, HDGF, HES1, HEY2, HMGB2, HNF4G, HOXA2, HOXA3, HOXA5, HOXB3, HOXB6, HSBP1, HSF2, ID4, IKZF4, IRF2, IRF6, JADE1, KAT6A, KAT6B, KAT8, KCTD1, KDM3A, KDM5B, KDM5C, KLF5, KMT2A, KMT2E, LEF1, LMCD1, LMO2, MAK, MAML2, MAML3, MDFIC, MED1, MED13L, MED14, MED17, MED25, MED30, MED31, MEIS2, MKX, MLIP, MLLT10, MSX1, MTA1, MTA3, MTF1, MXI1, MYB, MYEF2, MZF1, NCOA3, NCOR1, NFATC1, NFATC2, NFIA, NFIB, NFIX, NFXL1, NFYA, NFYB, NONO, NOTCH1, NPAT, NR1D2, NR2C1, NR2C2, NR2F1, NR2F2, NR4A3, NRF1, PATZ1, PAWR, PAX6, PAXBP1, PBX1, PCGF2, PCMTD2, PDCD6, PDLIM1, PER2, PGR, PHF21A, PHTF1, PIAS1, POU2F1, POU3F2, PPARA, PPARGC1A, PRDM5, PRMT5, PSIP1, PSMC3IP, PTPN14, PURB, RBM15, RERE, REST, RFX2, RFX3, RFX4, RFXAP, RIOX2, RORA, RREB1, SALL1, SALL2, SALL3, SAP30, SATB1, SF1, SFMBT1, SFPQ, SIN3A, SIX3, SIX4, SMAD2, SMAD5, SMARCE1, SNAPC4, SOX1, SOX11, SOX2, SOX3, SOX4, SOX5, SOX6, SOX9, SP2, SP3, SP4, SPEN, SRI, SS18, STAG2, SUPT20H, SUPT7L, TADA1, TAF1, TAF1B, TBL1X, TBL1XR1, TCF4, TCF7L1, TCF7L2, TDRD3, TEAD1, TGIF1, THRB, TMF1, TOB1, TOX2, TP53BP1, TP63, TRIM29, TRIP11, TRIP13, TRPS1, TRRAP, TTC17, UBN2, USP21, USP22, WFS1, WNT5A, WT1, WWC1, WWOX, YAP1, YEATS4, YLPM1, ZBTB18, ZBTB20, ZBTB26, ZFP36L1, ZFPM2, ZFX, ZHX2, ZIC2, ZKSCAN7, ZKSCAN8, ZNF117, ZNF12, ZNF14, ZNF148, ZNF175, ZNF217, ZNF23, ZNF260, ZNF268, ZNF280C, ZNF292, ZNF302, ZNF391, ZNF396, ZNF432, ZNF471, ZNF500, ZNF514, ZNF516, ZNF548, ZNF561, ZNF587B, ZNF605, ZNF606, ZNF658, ZNF671, ZNF711, ZNF717, ZNF75D, ZNF770, ZRANB2, ZSCAN18, ZXDC
Column: mmc3.xlsx-Transcription-related_genes-Gene_Symbol

Genes (62): ABCA13, ABCA5, ABCC1, ABCC9, AP1S2, ATP11B, ATP2B1, CCT6B, CFTR, COG2, CPNE3, CUBN, ELL3, FABP7, FOLR1, ITPR1, LRP6, NUP107, NUP153, NUP160, NXF1, OCA2, OSCP1, RASSF9, RBP1, SLC12A7, SLC15A2, SLC16A1, SLC16A5, SLC16A9, SLC18B1, SLC22A4, SLC25A14, SLC25A17, SLC25A53, SLC26A3, SLC26A7, SLC27A6, SLC28A3, SLC2A10, SLC2A12, SLC30A5, SLC35A2, SLC35A3, SLC35D1, SLC35E2B, SLC36A4, SLC38A6, SLC40A1, SLC44A1, SLC44A5, SLC46A1, SLC47A2, SLC51B, SLC6A16, SLC7A11, SLC9A3, SLC9C2, SORBS2, TUSC3, WFS1, ZFYVE16
Column: mmc3.xlsx-Transport-related_genes-Gene_Symbol

Paper: PMC6524006 (part 2 of 2)
